Paper: PMC8608346
Gene lists read by software from the paper's tables and supplementary files (Rummagene). Names were converted to human gene symbols, whatever the organism studied; row order is not kept.

Column: v1.xml-Table_1-protein; v1.xml-Table_2-gene_protein
Genes (5): TAFA2, TAFA1, TAFA5, TAFA4, TAFA3
